Paper: PMC8829581
Gene lists read by software from the paper's tables and supplementary files (Rummagene). Names were converted to human gene symbols, whatever the organism studied; row order is not kept.

Column: main.nxml--Gene
Caption: den Rijn, The Netherlands in a CFX384 machine (Bio-Rad). Primer sequences are listed in **Table 1**  Primer sequences used for qRT-PCRGAPDHOCLNZO1CDH1CLDN1MUC2MUC5ACDEFB1LYZCA12ANGASBTFABP6FGF19OSTαOSTβSULT2A1
Genes (14): ANG CA12 CDH1 CLDN1 DEFB1 FABP6 FGF19 GAPDH LYZ MUC2 MUC5AC OCLN SLC10A2 SULT2A1
